Paper: PMC11762329
Source: Rummagene, which extracts columns of genes from supplementary tables. Genes are given as human symbols even where the study used another organism, and not in the table's order.

Column: biomimetics-10-00057.nxml-Table_2-Type
Genes (10): ATP5PF F10 F11 F2 F3 F5 F7 F8 F9 MAMLD1

Column: biomimetics-10-00057.nxml-Table_4-Function; biomimetics-10-00057.nxml-Table_5-Function; biomimetics-10-00057.nxml-Table_6-No
Genes (11): ATP5PF F10 F11 F12 F2 F3 F5 F7 F8 F9 MAMLD1

Column: biomimetics-10-00057.nxml-Table_7-Function; biomimetics-10-00057.nxml-Table_8-No
Genes (10): ATP5PF F10 F11 F12 F2 F3 F5 F7 F8 F9
